Paper: PMC8928405
Source: Rummagene, which extracts columns of genes from supplementary tables. Genes are given as human symbols even where the study used another organism, and not in the table's order.

Column: jitc-2021-003917supp003.xlsx-Table_S1-Table_S1_Frequently_altered_MAPK_genes_after_genomics_analysis_of_multiple_HNC_cohorts
Genes (21): MAP2K2, DUSP5, ARAF, GRB2, HRAS, SHC3, DUSP3, MAP2K1, MAPK1, RPS6KA1, MAPK3, SHC2, DUSP7, BRAF, SHC1, NRAS, DUSP9, SHC4, DUSP6, RAF1, KRAS
